Paper: PMC9582281
Gene lists read by software from the paper's tables and supplementary files (Rummagene). Names were converted to human gene symbols, whatever the organism studied; row order is not kept.

Column: fendo-13-1011742.nxml--Gene
Caption: 6A–E . Diagnostic marker genes and expression information obtained by machine learning algorithm ( **Table 2**)  Diagnostic marker genes and expression information obtained by machine learning algorithmACKR1LMNB1MFAP4NMUSEMA3C
Genes (5): ACKR1, LMNB1, MFAP4, SEMA3C, NMU
